Paper: PMC4859332 (part 3 of 5)
Gene lists read by software from the paper's tables and supplementary files (Rummagene). Names were converted to human gene symbols, whatever the organism studied; row order is not kept.

Column: mmc1.xlsx-murine_SIG-SK_CD11b__DDC
Caption: Supplementary material
Genes (7): MTX1, TMEM129, CLEC4G, AMIGO3, SMC2, CDKN3, CCDC170

Column: mmc1.xlsx-murine_SIG-CLN_CD11b__migDC
Caption: Supplementary material
Genes (92): IL4I1, CRYAA, SH2D4A, CADM3, APPL1, HTRA1, DZIP3, PTGS2, TBC1D1, DPP10, FAM32A, PLK2, RAI14, IFT57, CCL17, HAUS8, NOSTRIN, SCUBE3, CASTOR2, FUT4, CYP51A1, NUP93, MMP7, CD274, PDCD1LG2, DLG1, MRPS27, AHCYL2, UBE2QL1, SCN2A, DNAH3, KLF8, CALCRL, ST8SIA6, CXCL13, DAO, TMEM120B, FABP5, CDC42EP3, IL2RA, SPR, GSTO1, CCR6, FUNDC2, GRPR, AQP9, APIP, GPR183, FOXH1, CNN2, CNN3, ALDH1A2, VBP1, LXN, TXNDC12, SOD3, GCA, SLC25A35, EHF, S100A4, LDAF1, GBP2, TMTC2, SLC7A11, TRIM43, VOPP1, DENND2B, DHX57, TES, TNFSF4, PLA2G4F, LOXL3, EFNB2, BHLHE40, LPCAT1, MED30, CHST11, SCN2B, DEPDC7, PTCD2, NRP2, SNRNP27, AK2, GALNT12, PTCHD1, SLC44A5, FBXO46, CHAC2, PNKD, PRELID2, CETN3, ETFDH

Column: mmc1.xlsx-murine_SIG-SP_CD11b__LT-DC
Caption: Supplementary material
Genes (84): ADGRG5, TAGAP, SMC2, BUB1, LTA4H, DENND3, KCNIP3, NUSAP1, ITGAX, CD22, PNPO, USP6NL, PPP1R14A, SLC44A5, SHCBP1, KIF11, IPO7, B4GALT6, MMP12, TRIM37, RUNDC3B, MAPK11, SULF2, CDH17, PTPN3, SLC8A2, DSCAM, HOXC4, ACOT7, ARHGAP6, CCR6, TMEM74, MARVELD1, CSNK1G3, ATAD5, ESCO2, LYST, CDHR3, PTGER3, PTCHD1, ST8SIA6, TLR1, CD101, ELMO1, DEPDC1, FRMD5, IL12RB2, LYSMD2, PRC1, RETREG1, OTULINL, HIC1, SLC6A12, SLC46A3, MCM4, GRPR, TBX21, CASS4, CADM3, RTN1, FLVCR1, FFAR2, RUNX3, GPR82, DYNLT2B, MCM3, TNIK, STK32C, FFAR1, EHF, S100PBP, TIPIN, TNFSF8, TRIM59, CHN2, CCNF, POLA1, HAUS8, MDH2, TSPAN2, ANLN, ALCAM, PDCD1LG2, DTX1

Column: mmc1.xlsx-murine_SIG-SK_cMo
Caption: Supplementary material
Genes (40): MSRB1, CIC, GJB2, CC2D1B, FGF7, PRDM2, ACE, GBF1, DDX28, SGMS2, NOX4, HP, PDE7B, GORAB, PKM, CANX, NFE2, HMCN1, CD177, GCSH, C3, PADI4, OAS3, F5, MMP8, FABP7, HP1BP3, SERPINB10, SMPDL3A, ARHGEF37, GSR, ECT2L, ISG20L2, FMO1, TMEM38B, SAXO6, APOC2, PLCB1, HOPX, TREM1

Column: mmc1.xlsx-Human_tissue_spec_SIG-SK_CD141high_DDC_A
Caption: Supplementary material
Genes (301): MYO9A, PTPN2, ACP6, CADM1, STARD8, CDR2, DHRS13, ZNF16, BTBD3, ZBTB21, NUP62, SLC15A4, PTCHD1, REV1, GABPB2, H2AC20, ARHGEF35, DUSP1, EFNB2, FYCO1, IFNLR1, ORAI1, NRROS, SPATS2L, MAP4K4, SH3BP4, ITM2A, RPS23, HBA2, ZER1, SMARCA5, AUTS2, HLA-DPA1, MELTF, SLC30A3, CD55, BCAS1, ADM2, TLCD1, TAP1, FOXD4L1, EZH2, PTPRK, RFC1, PRODH, ATG3, MSL3, RHEBL1, TMC6, OXCT2, HNRNPC, UVRAG, BMP1, MACO1, MC1R, PPA1, CDC20B, YBX3, XCR1, OXSR1, NELFB, PLAAT3, CDC42EP4, TMEM39A, AUH, NTF3, ICOS, CXCR3, SH3RF2, LONRF1, TNFRSF11A, CTTNBP2NL, ZMYM5, MLC1, H1-2, GZMB, HLA-A, JDP2, NKRF, LAYN, CYP2S1, GCLM, RRM2B, FGD6, RAP1GAP, ST7, GRB10, CKS2, TMEM123, SDHA, GEMIN4, TGFBR1, ST3GAL5, ERN1, GNAO1, NUAK2, ANKLE2, MARCKSL1, SLC9A7, DNAJB9, FLNB, EIF4ENIF1, TWSG1, RGS11, FBXO17, TMEM88, BRPF3, RNF19A, CD8A, GSTM1, SLC25A17, GSTM2, XBP1, GCSAM, GPER1, CASZ1, PARM1, LRRFIP2, DBNDD1, PICALM, SNN, PPRC1, CHD6, HES5, PPP1R14C, PNOC, PELI3, VAC14, CTNND2, COMMD5, ZNF250, PLXNA1, CRIP2, PLEC, HLA-F, TMPRSS2, SFTPD, MAP2K4, BCL2L1, SCUBE2, MACROH2A2, DHRS3, GSTM4, HYOU1, APOL1, CMTM6, IWS1, SH2D3A, SRXN1, PLEKHF1, CLCN6, PNMA1, LAG3, HLA-B, DNAI3, CRACD, RAB29, HCAR1, SIAH2, CCL19, EMC2, BTLA, ROBO1, ATF3, UBALD2, EIF5B, USP42, LRP8, IL12B, TACSTD2, ATP1A1, CSNK2A2, TJP2, HABP4, DEGS1, MPP3, NKX6-2, AHCTF1, H3C4, RAB3IP, HLA-DPB1, RPL23A, IRAK2, LGALSL, NFATC1, SLC37A1, NIBAN1, MTHFD2, APOLD1, HFE, IGSF3, TXN, PHLPP2, PDLIM1, DDAH2, FOXD4, CDKN1B, STX3, EIF4A3, CCSER2, NKD2, TXNL1, NIPA1, KIF2A, WNK1, CLIC2, BCL7C, MEX3C, OSBPL3, SERPINB8, ERGIC1, PIGA, CNOT6L, SGK3, NOXO1, CAMK2D, BTN2A2, TCEAL5, BATF3, NXT1, CD58, INSM2, EPSTI1, MTMR4, ECPAS, ICOSLG, NR4A2, MYC, NETO2, HMGA1, SGO1, SLC32A1, ARHGAP22, GDPD5, FBXO30, PTMS, TEX11, MACF1, LIPT1, APOL2, ITSN2, RAB8B, DGKH, TCEA3, ANKMY2, IL27, TTLL7, THRB, SLC25A29, TUBB3, CSTF1, NT5DC3, KDM2B, RAB12, RAP2B, PLCD1, DAXX, RIPK4, ATP7B, NIN, TUFT1, AHNAK, CTXN1, LRP11, DESI2, BLTP3B, NCOA7, ECE1, AKAP13, JAG2, PNMA2, TXNDC11, IMPDH2, WEE1, TENT5C, SAT2, TCFL5, CD200, SIK1, ARF4, TBC1D8, NDEL1, DENND4A, PRRG4, PTGES2, CD5, H2AJ, ACHE, KDM6B, CLIP2, KDELR2, BID, PPY, NCALD, HSPA12B, SLC27A3, LRRC32, ZFPM1, GEMIN8, GPC4, ARHGAP31

Column: mmc1.xlsx-Human_tissue_spec_SIG-SK_CD141__DDC_B
Caption: Supplementary material
Genes (347): HSFY2, ZNF829, MASP1, CSF3, OR2J3, TOP1MT, ARPP21, ALDH3B2, UBASH3A, PHKG1, OR2L8, KRTAP19-4, GPC5, OR51Q1, FGF12, BCL7A, VCX3A, PEMT, GRIK1, KLK12, TNS2, POTEG, ELFN2, KRTAP1-3, SPZ1, TNRC6A, GLMN, HOOK1, SULT1C4, TMEM170A, FERD3L, ZGPAT, BGLAP, KLHL27, FXYD4, DSG1, ANAPC11, C1QL3, WDR45, AKR7A3, CALR3, ADAMTSL1, TCF12, BTBD17, ACTN2, TRADD, LAX1, HK1, HIP1R, GAGE1, FRMPD3, EPHA10, ATP2A1, ABCC6, CYP2D6, ANKS3, DEFA1B, TOMM20L, OPLAH, SLC26A7, TIMM22, OR4A15, SPTLC1, OR4C46, MMEL1, ERG, FFAR1, ZC3H14, POTEF, AKR1C4, NMRK2, GLRX3, SERINC5, GLTP, RCOR2, GNB5, SCN5A, BMP8B, SNED1, TMEM45B, CHRND, FBXO9, RCVRN, FASLG, CXXC4, BHMT2, ADIG, COL19A1, PNLIP, F2R, SLC5A10, NHERF4, TRIM5, OR52L1, LLGL2, CCN6, CD1E, TRAF7, PDZD2, IHH, TMC8, CEACAM7, TAF5, AMPH, TMEM67, ZWINT, COX6B2, VCX3B, IRX5, KRTAP2-1, JRK, PER2, SVOP, ARID3C, SLC34A3, IGDCC4, KRTAP6-2, AR, SLC4A9, CST5, SRA1, KSR2, GRM4, LHB, CYP2F1, IGFBP2, EXD3, KIR2DS5, TNNC2, PANK2, PDGFA, THBS4, CYP39A1, BDNF, DEAF1, SERINC3, ACBD4, AHSG, CASP12, TMSB4X, SH3TC2, PPP2R5D, CCNB1IP1, UHRF1, TNFRSF10B, CPNE9, SEMA6C, MGAM, PNCK, COL4A6, ADAM32, WDR72, EPB41L4B, LCK, HYAL4, FABP6, CLK4, REEP2, ACAN, DRC3, POFUT1, ARHGEF7, USP17L2, OR4C16, KRTAP21-1, C1QTNF12, ZKSCAN2, COL9A3, RBM19, KRTAP10-9, GP5, NMBR, HERC4, KERA, ROBO4, CA3, NRXN3, MSH5, OR4D1, TEX10, ITGB1, DDI2, MDH1B, HIF3A, ADCY2, KRTAP9-8, FAM53A, SLC6A4, SYN2, TMEM191B, GAGE12I, TP53TG3, DLX3, SLC51B, EIF4EBP1, NR0B2, MAPK8IP3, MAGEA6, PKP3, FBXO4, KRT33B, UNC45A, NXNL1, TBCD, LGALS13, HM13, OR6S1, TBX1, FAM81A, PLA2G4F, CNIH3, RALGDS, ATP8B1, ISM2, BRINP3, ZKSCAN7, BTG4, OR56A4, KIAA1755, ABHD2, SLC25A3, CDH4, WFDC10B, IRF7, ATG9A, KCNMB2, CYP4Z1, FBXO17, OR6C3, COMTD1, GPR119, KLHL34, WHR1, PKLR, TYSND1, DNAJC28, MGAT5B, HMHB1, DPAGT1, TG, KRABD2, CD27, GTF2A1L, GJC3, DPY19L3, ZYG11A, SH3BGR, GGTLC1, ARHGEF15, CD79A, TRAIP, MS4A13, TMEM120B, MEIS2, CLDN9, GPR26, ADGRA3, TACC2, TRIM7, TECTA, SPRN, CPO, PDPK1, RAB43, KIAA1328, METTL16, ATP7B, WDR38, PAX9, LYNX1, OR2M3, CIB3, PDIA2, SV2C, PDYN, DNMT3B, LIMS2, SLC7A5, F2RL3, TNFRSF10C, OR5L1, SLC7A8, LDLRAD1, ZDHHC11, NCR3, KRTAP4-7, SLC25A21, ZNF580, UBE2J1, KCNN3, ATP1A2, CRYBA4, SCRT1, PTPRH, TMEM179, MEN1, OR2W3, POLL, GKN1, HYDIN, SPAG11B, MUC5B, PTGER3, PFDN4, PROZ, HLTF, DST, RNF144B, ABCC11, MCM10, EMILIN3, HBG1, CDKN1C, CELSR2, SLC16A8, GJA8, ITGB5, PCNT, PCDHA3, OMG, BCHE, CNOT6, SAMD5, B3GALNT1, WDR93, OR5L2, GAGE5, SHH, EEF2KMT, SLC35G5, AGGF1, PSMD4, HMGCLL1, JADE2, CACNB2, ADAMTS12, OPN1MW, SLC18A3, CLDN10, G6PC2, NOVA2, GAGE6, CMYA5, IFNA16, PAX3, MAD1L1, STRC

Column: mmc1.xlsx-Human_tissue_spec_SIG-SK_CD1c__DDC
Caption: Supplementary material
Genes (186): ABHD12, KIF3B, GMDS, SYT11, PAPSS2, MUC1, SEMA6B, RAB33A, GSDMB, BMP6, TSKU, XKR8, PPP4R4, IL27RA, CRADD, ESPNL, UNC45A, ITGAV, SLC46A3, LRG1, HPGD, S100A11, MSI2, PTK6, GCKR, SLC25A19, VPS8, CD1E, SYTL2, TGFA, CLDN12, FABP5, NXT2, PSMC1, RAB11FIP5, KCNQ3, NCAPD3, A2M, HACL1, KCNK13, ANKRD28, HLX, CXCL8, SLC15A3, TSHZ1, ADARB1, TRPT1, MXRA7, DGKE, CEP112, TFRC, CHST1, LAMC1, TRAF3IP2, NDRG1, DDB2, GRAMD1A, TRIM6-TRIM34, FOXO3, CREB5, DNAJB6, BRWD1, SLCO4A1, SCMH1, SDSL, ALOX5AP, PKD2, TMEM217, MAOA, HTATIP2, MKLN1, SOBP, TFPI, CD1B, BLVRA, MAMLD1, THSD1, SLC5A3, ZNF185, ALDOC, LAMC2, ALPK2, ANKRD23, TNFRSF1B, GCGR, MTF2, PTGR1, ASAP3, G0S2, ST6GALNAC6, GAS6, STRADA, TMPRSS11D, CCDC102A, EHD4, WBP2, KCNE5, PFKP, AARS2, GNA12, PRKCH, SAMSN1, PMEPA1, AXL, PKIB, HOXB2, HSPA4L, RASD2, TENT2, NEK6, VEGFA, TGM2, ZFHX2, ESPL1, SHPK, CYP4B1, DDIT4L, PTPRF, LAMB3, MAPK3, EYA4, ALAS1, YPEL4, TUBG2, EXTL2, ABHD8, MSLN, ALOX15B, ARG2, CIAO2B, NQO1, ARL8B, S100A3, MMP10, ANGPTL4, SLC44A1, PTGER3, SLC9D1, SELENOM, LHX2, UTS2, ADCY6, CD59, PRRG2, ITK, NCS1, SPP1, ZBTB17, NQO2, KLHL15, FOXC1, SCIN, ITGA9, RFX2, ZBTB43, REP15, LATS2, MOCOS, CSRP2, PPFIBP1, CACNB3, CHST2, SDS, ARHGAP10, SLC25A24, APOO, GPN2, RHBDF2, KBTBD11, LILRA3, TCEA2, MEX3B, TNNT2, OAT, XYLT2, AHRR, RGS9, NAV1, ARMCX2, PITX1, PRKCA, SPEF2, MR1, PI4K2A, ECHDC2, GLCE

Column: mmc1.xlsx-Human_tissue_spec_SIG-SK_LC
Caption: Supplementary material
Genes (493): MRPS21, MCC, PAFAH1B1, MINK1, CCPG1, ZMAT3, ATP2B1, ATP5F1D, KCNRG, GDI2, SAMM50, MAP1LC3A, PRKAA1, ATL2, HMGN2, CARMIL1, EBP, STAT1, SNX7, RBM4, H2AC13, ARID1B, PFKM, CCNC, UBD, ACADVL, TAGLN2, APRT, PKN2, ABCA5, THRAP3, WDR18, LRRC37A, TCAF2, PPP1R13B, ABTB1, FCSK, BTN3A1, GNAI1, IL6ST, AGL, U2AF2, SMCHD1, RNF38, IREB2, RGS10, ADK, ATF4, CDC42, CHD3, BRCA1, YWHAZ, SPINT1, NSMCE4A, TMEM14A, ANKRD10, DNAJC11, PSD, MARVELD2, LY75, HIPK1, OLFM2, ITPA, KIFAP3, FAM171B, NUP98, BEX3, YEATS4, AXIN2, REPS2, SLC4A7, UTP6, CYLD, TFDP1, RPIA, SYMPK, HCFC1, CDC123, SLC7A6, HIGD1A, CD207, NME2, TIPE3, TMOD3, BAX, LDLR, NINJ2, NSD1, PGGHG, PPP4R3B, TENM2, MTARC2, PZP, PDCL3, MYO6, MRTO4, SREBF2, CYB561A3, PBRM1, BTN2A2, CHTF8, MED10, RGPD5, PDLIM7, STARD4, STK17B, CAPNS1, OGT, MRPL41, UBA3, CAT, GART, DUSP10, PCMTD2, PLEKHA3, CCDC6, CSNK1G3, POLR2I, GCNT2, POLR2B, RASSF2, N4BP2, MYO1C, SORT1, MED11, LYST, MYO1D, RAC1, MAP3K7, RCL1, AP1S1, SERF1B, KIFBP, MBD2, PILRB, FSD1L, GLIPR1, FARP1, PSIP1, ANKRD36, DERPC, IL32, SPAG16, MAT2B, NDUFA11, TSC22D2, CMAS, PDLIM5, ATE1, TMEM14B, ENSA, LPAR1, CD86, PATJ, BRI3BP, RPS9, ALDH1B1, NAT1, SMARCE1, SQLE, MIIP, DDA1, SCD5, CLNS1A, ZCCHC9, XTBD1, SCN4B, TTYH2, GTF2I, RNF2, NOS1, AGK, ARAP2, COTL1, TRAF5, RALY, NUB1, BCL2L11, PAM16, MRPL38, WDR33, NCOA5, ACVR1C, KLC2, TWF2, GRSF1, PDGFA, SMARCC1, EXOSC3, RASGRP2, DUSP22, NRBP1, CETN2, TIMELESS, ZNF71, SNX5, F10, VPS41, NEK7, TTC3, UPRT, TRPC1, PPP2R3A, IFT38, CCT7, UBA5, RAPH1, POTEE, MICAL2, PPP1CA, REXO4, TBCB, ATP5PO, H2AC6, BCL2L13, NPTX2, ST8SIA1, GPS1, YIPF4, RASSF4, DHX37, TNFSF4, MTA3, MOSPD2, APBB1IP, TIMCC, HLA-F, SNRPN, PARN, APOC1, ADD1, HNRNPL, ARF6, MAP4, GNG11, ADAMTSL1, CDKN2A, PAK1, GOLPH3L, ATG10, GJA1, AHI1, PLCG2, TMEM14C, REPIN1, ETFB, CTTN, MRTFB, CHAMP1, NDUFA3, F11R, PSMD4, NSUN5, ACOT7, DCAF7, MIA2, AKNA, VMA22, DHX9, ADD3, ANK3, CDKN2B, ACTR3B, KIF21A, MRPL51, ZNF528, ADGRD1, CASZ1, PICALM, SNX17, ARPC4, BAGE5, IP6K2, SLC41A3, BICRAL, NET1, RAB11FIP1, FNBP1L, RAP1GDS1, CEP120, SYN1, RUFY3, PDCD10, TMEM97, AGFG2, CLSTN1, ALG2, RSU1, LAPTM4B, NAP1L1, POLR3K, ACAT2, TMEM169, ZNF770, HMGN3, MSMO1, GPR65, IKZF2, WDR1, RHOF, TIFAB, ADAM12, UBE2E1, PFAS, H2BC5, PUS10, HDLBP, TLE5, TANK, MRPS12, ATP5F1C, PMS2, FBXO46, MCCC2, WDR44, POTEM, GALNT11, CYP11B2, ATP2C1, ANKRD36B, SNURF, KCTD13, PTTG2, LSP1, RAD52, DSC2, CNN2, TRAPPC6A, PPP2R5D, MVB12B, SLC29A1, FOXN2, EPB41L2, NEMF, CSTF3, GALNT2, JUP, DCTPP1, ACTG1, GOLM2, MIX23, COL9A2, KLF8, MRPL58, CPEB2, TUBA3E, ELMO1, NID2, PAQR7, DMXL1, CHKA, NR1D2, MAPKAP1, CYP51A1, ZNF93, UBE2G2, MED4, FIS1, ACLY, FKBP1A, MALT1, H2BC12, PIN1, ZNF92, NIT2, SLC38A1, FBXO21, BET1, AKR7A2, LANCL1, API5, DDX10, MBNL1, RCBTB1, CYB561, DNAJC21, UPF2, ZNF789, ST8SIA4, JAK2, JPT1, TMPO, TMEM200A, MRPL37, DCAF6, EYA4, EPRS1, TOR1AIP2, SLC2A4RG, NRCAM, DCLK2, SMARCB1, NR4A3, ERICH1, PLEKHM3, DPYSL2, TM7SF2, SYF2, CDC14A, SLC20A2, GFM2, TAF10, CASP2, PIK3CA, PPP2R5C, GSTP1, ASCC3, CFL1, NUDT1, URM1, COCH, KLF6, VPS29, ZNF483, CLEC4F, COX6C, KIF1C, DYNC1LI1, SUMO1, FLOT2, RNASEH2B, AKAP13, PIK3C2A, CELF2, P2RY8, TJP1, VEZT, ITPK1, SH3KBP1, SELPLG, CCDC28A, ARSB, ACOT13, TMSB4X, SH3YL1, DTD1, PPM1B, GATAD2B, DBI, DCAKD, TRAP1, PIK3CG, SRF, NONO, ESYT1, ABCF2, MRPS33, PHKB, PKM, FOXN3, MTA1, ARHGEF17, NRAS, SF3A3, PRKAR2B, PDHB, PSMC4, FOXK1, LTV1, CDKAL1, PPHLN1, TSPO, ESCO1, DHDDS, PIAS2, MGRN1, SYNPO2, PPDPF, DDX28, KMT2C, ABCC4, FDFT1, TCF20, AKT2, NSA2, CDC42SE1, BLMH, DYNLRB1, TBCEL, DNAJB14, ATF7IP, ZSCAN2, TDG, SMPD4, CLPTM1, FBN1, CARD14, LRRC40, ZBTB10, ABCB10, RPAP3, FYN, RPS24

Column: mmc1.xlsx-Human_tissue_spec_SIG-SK_CD14__DMP
Caption: Supplementary material
Genes (39): HOMER3, ARMC10, VAMP4, PPP1R11, IFNAR2, FAIM, SOWAHC, CDCP1, BAALC, FTL, PDXK, IL10RB, OSCAR, ARAP3, UNC13D, CLEC5A, IKBKE, TNFAIP6, FCMR, RAB24, MYO1F, GMPPA, MEI1, ERCC1, RASGRP4, CDK5RAP3, CYBA, TOMM40L, GRK5, MUCL1, DAB2, TM9SF2, MEGF9, SYK, ADAM28, PPBP, IVNS1ABP, RAB27A, TRPM2

Column: mmc1.xlsx-Human_tissue_spec_SIG-SK_Mac
Caption: Supplementary material
Genes (309): ANXA4, TRIM44, DIP2B, CD164, CAPZA2, SLC45A4, IKZF5, ESR1, SCML1, OAS1, ST6GAL1, NANP, NFIA, MX2, TLR5, ASTE1, TTC27, ZNF365, TASP1, MED23, IFIT2, MAMDC2, MRPL35, EIF4E3, NDN, CYP4V2, LONRF3, CCDC91, PLOD3, ARL4D, DACT1, ITPKB, S100A4, CDCA7L, ADRB2, PNPO, PROS1, TNFSF10, MX1, IL16, CD302, MANEA, TMEM64, PRRG1, ING3, UACA, NME7, ERP27, RRP15, NEDD9, MPHOSPH10, ZHX1, BBS7, ECHDC1, SLA, GPR34, COQ8A, CHCHD6, HOXB8, ARV1, IFI44, ALG8, UBASH3B, ABCE1, GIMAP4, KLF2, CDH24, TCEAL9, SHPRH, RHOBTB1, ARHGAP24, PPP3R1, KCNJ5, MCUB, GFM1, FBXO4, NCEH1, LILRA2, DIS3L, CHPT1, GYG1, CMTR2, AKAP7, MPC1, SLC9A9, LGALS3BP, LEO1, CYB5R4, DISP1, CLEC2B, DIAPH2, PTGFRN, KCNS3, IDH3A, RPGRIP1, FGF13, SLC39A11, SLC25A26, CAST, ALDH18A1, L3MBTL3, SLC40A1, ARL15, PDP1, RRP12, MAP2K5, GIMAP2, TKT, IFI16, LYL1, MANEAL, UBE2L6, DIP2C, AGPAT5, PRB3, HS3ST2, METTL9, RCCD1, STARD5, SNRPF, SHMT1, SLC16A1, LILRB4, ZBTB16, ALG6, TRIT1, NIFK, UBC, PRIM2, NIP7, HOXD1, TMEM135, SUCLG2, GCH1, MYO7A, GAR1, SHE, SP110, ETFRF1, CXCL12, TEX2, ZNF331, TMEM218, SNX24, PYGL, IGF1, PLAAT4, XPR1, HOXA10, OSBPL5, BNC2, TMEM53, SASH1, LYVE1, IQCK, OTUD6B, CDK5R1, RBM15B, TRIM37, ARMCX1, TSN, PDE12, PIK3CD, DNASE2, CCL15, LRP3, BBS5, WDR77, PPIC, TLR7, MAT2A, XAF1, EMCN, BBS2, DNMT3A, KLF4, CCL18, TSPAN5, PPIL1, SLC2A13, SDHAF3, TMEM154, COMMD10, PLEKHH2, ANTXR1, COMMD8, FAM117B, SCRN1, RND3, RHOB, PTGDR2, LPAR5, CPEB3, GIMAP5, PREPL, TMED7, OSBPL1A, CTSO, RNF150, OAS2, SLC30A5, ITGB3BP, FAM174B, CXCL10, MRPL3, IRAG2, IFI35, DHRS9, UBA52, NNT, TGFBR2, P2RY14, VAMP8, GIMAP7, PCGF6, GIMAP6, TRIM34, CCL23, ALG13, PMS1, TMX1, SRFBP1, GNAI3, DYRK4, CRTAP, HERC5, SMARCAD1, GTF2IRD2B, ZNHIT6, CYBB, CCDC86, DPEP2, SATB2, AQR, EIF1AX, SMAD5, P2RY13, HHEX, CEP290, MAP7, LPL, ZNF273, SNX16, PIK3R1, CDC40, COPS8, CCNJ, DNASE1L1, PLEKHA2, TATDN3, IFIT1, EPOR, ALDH1A1, SNX10, GBP4, CALHM6, NUPR1, AIMP1, HGF, PAK1IP1, RRS1, SFXN2, OAS3, FLT3LG, PHYH, PSAP, ID4, EPS8, MAP4K5, ATPAF1, STXBP6, NDRG4, ZNF280D, TFEC, IKBIP, FCGR3A, MINDY3, DHX33, EIF2AK2, XIRP1, RASGEF1B, HSD17B14, FYB1, MS4A4A, SMAD9, PDCD6IP, SEL1L, SIGLEC16, CLDN4, COL15A1, FUCA2, KLHL8, KCNMA1, CCL8, AJAP1, RPGR, ANKFY1, MIPEP, C2, SPTLC2, IFI44L, ATP6V1G1, NR2F2, WLS, TRIM22, ZNF12, LNPK, FAHD1, AFF1

Column: mmc1.xlsx-Human_tissue_spec_SIG-BD_pDC
Caption: Supplementary material
Genes (731): ANKRD23, PRMT7, TNFSF4, RUBCN, C1QTNF6, NTM, ARRDC5, SYS1, DNAAF5, TCF3, HYOU1, TUBG2, GCNA, DNER, CLDN23, NOTCH3, RRBP1, PPP3CB, CASZ1, RAB2B, PLP2, ARPP21, DOK4, CDR2, LAPTM4B, GLT8D1, USP24, H2BC12, FANCD2, PLAC8L1, DBNDD1, COX11, P2RX2, ADA, MMP23B, TMIGD2, SLC35E1, CCDC120, TACC1, CDYL, EFHC1, KCNK17, LRRC26, ARHGAP18, FKBP11, SLC9B1, KIAA1191, KPTN, LRWD1, ASMTL, CCDC102A, SCML2, GJC2, MYH3, MEX3B, ST3GAL2, RECQL5, SYNE2, STAT4, EPHB1, TFIP11, ZMYND11, GSDMB, GPRC5C, ZNF556, CPS1, CNTFR, ITCH, VPS13A, CD164, TERF1, YES1, TMED2, NIPAL3, PARVB, TSPAN13, CUL4B, RBM6, IGFBP3, SCT, TSPYL2, ACSL3, ACAD11, TM9SF2, AACS, MTMR1, BEX4, TCEAL9, PPM1K, LEMD3, FAM174B, HSPA12B, USH1G, LHFPL2, KHDC4, ENTPD4, LAMC1, PHB1, LANCL1, MIB2, FLYWCH2, RELN, DYRK3, LSS, RARRES2, HIVEP1, PTPRCAP, NLRP7, PPP2R5C, PI4KA, PIAS3, ERCC3, HERPUD1, NFATC2IP, SIRPG, ABHD17C, SLA2, FEN1, CBX6, LCN12, DPPA4, U2AF1L4, SEL1L3, UGCG, ZAN, SCN9A, ENOSF1, GSK3A, TENT4A, SEC61G, MDC1, PLAAT3, ARHGAP23, LCNL1, TUBG1, SCAMP5, GNMT, FRYL, HOXB2, TULP4, DCPS, PLVAP, ITM2C, FCRLA, TM7SF2, CYTH4, ERCC1, UHRF1, FBXW5, SAP130, NOP56, SELL, BLNK, USP11, TSPAN3, CTSG, PPP2R5D, DACH1, CCDC138, CCDC50, CCS, RDH5, ANKRD28, RNF11, JCHAIN, GAS6, IDS, AMT, ARHGEF4, DHRS7, THUMPD2, MC1R, TCF4, LRRC36, MAN1A1, CDHR5, MYB, MAGED1, KANK1, SLC7A5, GGA2, WDR6, OPTN, DAPK2, HYI, SLC35F3, UNC93B1, SPIB, TRPT1, AK1, MNAT1, POLD1, IL18RAP, COBL, CERS6, IQSEC3, MRPL36, STARD5, RUNX2, CEP95, KLHL13, CLEC2D, NOTCH4, SHANK3, CDK5R1, BAIAP2L2, MME, ENTPD3, PSD4, AVEN, SDHAF3, ODF2L, PCED1B, AKR1C3, NUMA1, STMN1, AMN1, RUFY4, MX1, PTGR1, TCL1A, CHPF, C4BPB, ARHGAP9, GFI1, NEK8, SLITRK5, PCNT, PTK7, ARHGAP17, IRF7, SIVA1, GRB14, MLLT6, EPDR1, SYCP2L, SENP6, SFTPA1, HCAR1, CBX4, NEIL2, FBXW4, ISCA2, LIME1, REXO2, AKAP17A, TBC1D13, KRT5, VAMP1, ARID3A, PIK3CD, PLEKHG4, ATP2B4, CXCR3, RPS6KA4, ARF1, CEP68, TGFBI, NIBAN3, APP, A4GALT, TRRAP, BLK, KCNA5, LBH, FUT7, MYL11, SRPRA, SLC47A1, POLM, PAPLN, RNASEH2B, FBH1, P4HB, AEBP1, CRELD1, LY9, CRYM, SMARCAL1, SEC24C, SUPT5H, ZNF519, DAAM1, PTCRA, SEC61A1, SLC20A1, CUEDC1, STOX1, LYSMD2, PCM1, IL3RA, ZHX2, LILRB4, UNK, GZMB, FGFR3, FHL1, ATOSA, DIPK1B, NFX1, SDC1, ADD1, RABGAP1L, VEZF1, SCYL3, TNFRSF21, PCSK4, TMEM98, CDCA7L, SPNS3, RSPH1, CTNS, SELENOS, SEMA6C, GGH, MEF2D, TRAF4, SPCS1, ZNF337, TUT4, PALD1, PTPRM, SERPINI1, NGLY1, NIPA2, COPG1, SLC2A1, POU4F1, NIN, NUCB2, HSP90B1, DCHS1, POLB, PIN1, GRIN1, SLC12A3, MSRB3, PAQR6, FSD1, TCL1B, NECTIN1, BCL7A, TATDN3, CTSV, ABTB2, CDK2, STAP1, DCK, CCR3, ABHD17B, UBQLNL, RPS6KL1, ZNF875, CYP46A1, CLEC4C, SPON2, ABCA7, SUV39H1, TSEN54, DYRK4, POMGNT1, PFKFB2, RIPOR1, NR5A1, LOXL4, SOCS2, ACTR6, ARL1, DHTKD1, ERP29, OGT, SEC61A2, OBSCN, GINS3, LCT, CNTNAP1, CADM4, ADAT3, CXXC5, CA8, SUSD1, INTS12, DRD4, RAB15, PARP10, VIPR2, CIAO2A, PPP1R16B, ZDHHC17, TMCO1, ZFP91, SLC7A6, BAIAP2L1, STAMBPL1, SMARCB1, RACGAP1, CSNK2A2, TNFRSF4, COMMD6, PTGDS, NEMP1, CYP2J2, SPDL1, CEP290, SLC2A11, PPP2R1B, SGF29, ADI1, OR3A3, PHACTR1, MAN2B1, ITPR2, RPP25, ZDHHC9, FBXO16, TULP2, GMPPB, PFKP, QDPR, CD7, E2F5, YPEL1, NRP1, ZDHHC16, GAL3ST4, SIT1, NCKIPSD, RIMS3, MCHR1, PPOX, IGFLR1, PDXP, SALL2, SLC35A3, SMOC1, POU3F1, UBE2G2, ZBTB33, OIP5, SLC23A2, UBB, DLST, ETS1, SIDT1, RDH14, KCNK1, ADGRG5, C1QTNF3, SHD, IFNLR1, CYYR1, PHEX, CFAP251, SETBP1, RGS7, ITGAE, PRKCB, SEC31B, ZDHHC14, GPD1, MAG, SEMA5A, SLC39A6, RASD1, CUX1, PAFAH2, TAX1BP3, VASH2, TRAM1, RMDN3, GPM6B, TBX19, CUX2, LTK, STT3A, PIGN, PGM2L1, DSN1, PLAC8, RPAIN, PPP1R14B, MAP1A, CDH1, COLQ, FCHSD2, AK2, SMC6, TRIM51, MTHFD2L, CHD9, TPRG1L, ABCA6, AQP3, SLC15A4, CAND2, POP5, IL17D, FAABTP, MMRN1, TNFRSF17, IPO4, TUBGCP6, NIPA1, ZNF589, GUCA1B, LTB, ATP2A3, RPA1, AR, CDC14A, EIF4A3, TRO, EPHA2, SRPX, SEC11C, CLCN5, KLHL3, SH3D19, ERN1, CHST12, UBE2J1, GPX7, PIGG, ULK1, POPDC1, HHAT, KIF26B, TLR7, PHYKPL, TSPAN31, HINT2, DAB2, RAD51AP1, ABI2, BEND6, FMNL3, MYL4, SPOCK2, KCNK10, CARD11, LRP8, GLCE, SPRED2, SMPD3, RAB40B, COBLL1, SERPINF1, NPC1, RPS6KA2, BTAF1, CIB2, LMNB2, INO80C, ZNF521, CREB3L2, MOXD1, FYCO1, RALGPS1, SLC35H1, INSM1, TEX2, LAGE3, HNRNPA1L2, B4GALT3, POLE, STK11IP, CHAD, ATP8B2, USF2, PIGF, MGAT4A, SUMF2, KCTD5, TP53I13, ALOX5AP, ZNRF2, ZDHHC8, ASIP, CLIC3, ARMC5, ZKSCAN4, PPARA, SYVN1, TBC1D14, MAPKAPK2, DTX2, SCARA5, SLC23A1, TMEM41B, PACSIN1, DDB1, VEGFB, KCNH8, PBX3, UBE2E3, SNCAIP, H1-2, MPEG1, ZFYVE26, KRTCAP2, PLAG1, OFD1, EIF4ENIF1, PROC, GAPT, WDR90, TLR9, EMILIN1, CDC16, DUSP28, CD320, BCL11A, TLCD1, DERL3, HMHB1, RAB38, GGT1, GPR183, MYBPH, AJAP1, ABHD15, P3H2, ARK2C, ARID5A, PRKD1, SCARB2, TCP11L1, CBLB, GORASP2, SDK2, B4GALT1, SNAP91, TPM2, DIDO1, CCDC183, RNF5, SGSM3, FEZ2, ZNF558, TNFRSF11B, CCDC14, DENND11, PARK7, SEC61B, RAP1GDS1, CENPO, PDIA4, IFNAR2, TRPV1, RTKN, ST6GALNAC4, EPS8L1, ARHGEF7, MANF, CCDC191, DIP2A, CCR7, SBDS, FAM81A, FAT1, ANTXR2, XBP1, RHOH, ATP13A2, LILRA4, SAP30BP, TUBB6, PDIA3, ORMDL3, PNOC, HIGD1A, CLN8, TBC1D4, PLS3, CHAF1A, MMP11, SLC32A1, EVC2, DNHD1, GGTA1, ZNF789, ABCB6, SLC2A8, SLC37A1, SLC7A11, CPLX1, S100PBP, ELL3, ITM2A, TMEM63A, KIF17, OPN3, ALG9, TMEM53, PRDX6, ZNF529, FN3KRP, NUP160, IDH3A, CMTM3, CD2AP, ADAM11, NDRG1, AHI1, SNRPN, EXOC2, STK32B, CRIM1, ST6GALNAC6, CYB561A3, WNT10A, TXN, PMEPA1, IRF2BP2, ZFAT, TXNDC5, PDCD4, SIK1, KIRREL2, SSR4, COL24A1, NEB, GTPBP3, ALDH5A1, ZCWPW1, ST3GAL4, SUPT3H, ACSBG1, SEPHS1, ESR2, ZNF706

Column: mmc1.xlsx-Human_tissue_spec_SIG-BD_CD141high_DC
Caption: Supplementary material
Genes (358): KATNA1, MCM10, TSPOAP1, DHCR24, PTPN22, SNX22, LRRCC1, FCRL6, SLCO5A1, CFDP1, ACP6, ZNF711, ISYNA1, MACROH2A2, DNAJC15, CLASP2, HOXA9, FKBP14, EIF5B, ADGRG6, SLC44A1, HSDL2, RAB3IP, CLNK, MSMO1, GPT2, DENND2B, SLC39A12, POLA2, SENP8, TOMM34, SLC46A3, DESI2, ACTRT3, PPM1H, KIF2A, AKAP6, CLSTN2, PIGZ, NCALD, TMEM97, PCLAF, KIT, PHLDA3, RAB30, SEPHS2, BIK, PARP3, NUP155, CYB5R3, DPP4, LRRC1, MYO1D, DBN1, NEGR1, WDR33, PLK2, RAB11FIP4, MATK, ERO1A, CTNNAL1, GOLIM4, MIF, HLA-DOB, RGS10, EIF6, ARL5A, DCLRE1A, VAC14, BEX3, KLHL22, LIMA1, MCUR1, MCM4, CLEC1A, VAV3, RAB33A, CBL, CCDC74A, APOL2, PIPOX, ADORA2B, ACAT1, PDE4B, LMCD1, SMPDL3B, ITPR3, KLHL5, ADSL, MNS1, MRPL18, GNAO1, KLRG1, AGGF1, FRMD4A, PATJ, VPS37D, PTPN2, CPXM1, WASF3, SNX13, LONRF1, CASP6, TMEM14A, ERMP1, ITPRIPL1, HOXA5, SHE, AIM2, APOL3, ENO3, DISP1, TLR10, PPIL1, CTNND2, OSBP2, CARM1, MYC, ZNF586, CLCN4, MESP1, SPRY2, ZNF232, GPER1, ARHGEF5, UNG, TRERF1, CARD10, SLC66A1, CAMP, GSTP1, NEDD4L, NSMAF, EGLN2, CCDC62, FZD5, SLC2A5, EEIG1, POLR1E, AMY1A, TGM2, MYLK, TSPAN33, TRAK1, ZBED3, STRADB, CADM1, HLA-DPB1, BIVM, LONP2, BMP1, ANXA6, MMP25, TFDP1, SCML1, SOBP, HMGA1, ZDHHC18, PARM1, TTF2, CDC45, EBNA1BP2, ZNF417, ARHGEF35, MVB12B, ZNF215, RSPH14, GPRIN3, CYP2E1, SNX3, ZNF462, PPM1M, PTCD2, SLC9A9, GCLC, DLG3, SPIN3, DHRS3, CD38, BLOC1S6, PCBP4, MPP3, FARS2, ZNF366, DOCK7, FNBP1, RUSC1, ENPP1, PNLDC1, PAWR, DCTPP1, CENPM, YEATS2, PLCH2, PPT1, CHN2, GRAMD2A, CAPN12, SDHA, PKP4, MARVELD3, KDSR, SSPN, THBD, FUCA1, RAB29, SRPK1, TPMT, TEX11, THEM4, PLEKHA5, AP3M2, PRKCZ, TRIB3, ST7, ASB2, PPY, KIF11, PTK2, TLCD3A, CPVL, ALOX15, PSEN2, RAB32, TMEM237, CCND1, HYAL3, HCN3, BCAR3, TAP1, TRAF5, TOX, SMO, CD59, NDUFS4, OSBPL3, CCT2, CNFN, NIPSNAP1, ETV6, SLC39A8, KIF16B, ID2, BUD23, GINS2, TAP2, SLC16A9, MTREX, GCSAM, FKBP1B, RAB7B, FUT8, HACD2, PTTG1, TGM5, CTPS2, FAH, CTTNBP2NL, OAT, APH1A, AMY1B, CTAGE6, AGPAT1, MTERF2, CASP2, SOX12, STX3, DSE, C1QBP, SH3RF2, BCL6, ACP5, PIK3CB, LZTFL1, BZW2, LRBA, TSPAN2, HMGCS1, CPNE3, WDR41, PM20D2, ASAP1, PNMA1, PARVG, GNAZ, NET1, FLT3, RPAP3, LYRM4, HDAC9, PLCD1, DCAF13, ENOX1, RAVER2, PLXNA1, TACSTD2, KLF8, PLXNB1, AEN, PAICS, CDH2, ACTN1, MAGEE1, FAM149A, GRAP2, COL4A4, ZNF662, RAB11A, SMARCA5, SLAMF7, NT5C3B, IDO2, APOL1, ENPP3, NMNAT3, SEMA4F, CDCA7, EBPL, IRAK2, MTRR, CD226, ZNF627, ERAP2, ENPP4, PMPCB, DPY19L2, ADAD2, OSBPL9, ACSL5, CLDN12, RCOR2, CCR9, HPS5, CAMK2D, RASGRP3, EPCAM, BTLA, PAFAH1B3, NDN, GYPC, ADORA3, VCAM1, CLEC9A, BATF3, VOPP1, PTGES2, IDO1, CDK6, SHTN1, ROBO1, UBE2C, TDRD10, TLR3, NLRP4, MND1, CSRP1, FHIP1B, SLAMF8

Column: mmc1.xlsx-Human_tissue_spec_SIG-BD_CD1c__DC
Caption: Supplementary material
Genes (67): APAF1, OLFML2A, ARMCX1, MAP3K6, ATP8B4, FCGR2B, PEA15, LAYN, MSLN, IL1R1, ID3, CD69, LRTM1, CCND2, IL6R, PKIB, FCRLB, MYO1A, CD207, FZD2, HACD1, LYPD3, PEX11A, ABCF2, EFNB1, GALM, CD1E, PHETA1, CD2, RTN1, COL9A2, CD1C, SMOX, LRP1B, LAMP3, TRIB2, ZNF469, CST7, ARHGAP10, CD5, IL1R2, FCER1A, EMP1, PTGS1, TSGA10IP, ENHO, PTGFRN, PPP1R16A, GANC, CRIP2, NCCRP1, LGALS1, CD1B, CLEC10A, CDCP1, CD6, DEPTOR, AK5, CD200R1, ATP1B1, ARHGAP26, CACNA2D3, ETS2, PROCR, ADAM8, FBLN2, BACH2

Column: mmc1.xlsx-Human_tissue_spec_SIG-BD_cMo
Caption: Supplementary material
Genes (184): RNASE4, HPSE, TSHZ3, TREM1, PTAFR, DSC2, CD14, CHST13, DNAAF11, DYSF, TMEM186, MT1H, SLC26A11, CTSK, HOMER3, TPST1, CPD, USP15, EIF4E3, CLEC5A, ASGR1, PDSS1, LAMB2, CEBPD, ANG, PPARGC1A, TALDO1, FAM13A, IER3, CRISPLD2, PYGL, CCR1, STAB1, GCA, QSOX1, MAPK13, PELI2, EEPD1, SH3PXD2B, SYTL3, CLEC4E, PODXL, LRG1, COLEC12, RAB11FIP5, KIAA0319L, FRAT2, LPAR1, BPI, SERPINB2, WLS, NHS, GADD45G, KBTBD11, MNDA, INPPL1, SPOCK1, KCNE3, PSRC1, MEGF9, AGAP3, TMEM205, MPO, NSD3, SAT2, LDLR, FOLR3, AQP9, RBMS2, CATSPER1, S100A8, CD163, TMEM121B, MT1F, RAB27A, RPGR, ABHD5, F13A1, CDA, ACSL1, QPCT, TMEM158, LIN7A, CAMSAP2, PGD, HMGB2, PADI4, ELANE, CCL8, MLKL, SMARCD3, NRG1, VEGFA, CD36, S1PR3, PLA2G7, APLP2, RNASE2, SLC16A5, S100A12, TMEM91, SGK1, CYP1B1, SLC2A3, IGF2BP3, SLC22A16, SLC22A15, HP, KCNJ15, BRSK1, FBN2, ME1, TOM1, MEI1, CLEC4G, BST1, CYP27A1, NLRP12, TDRD9, STX2, BNIP3L, PLCB1, NPL, NUAK2, NFE2, SLC22A4, PHF21A, CSF3R, CMTM2, AMPD3, APBB3, TAFA2, IL1RN, HK2, PCSK5, ANKRD33, FMO5, CKAP4, S100P, FBXL5, MGST1, RCBTB2, ITGAM, VWF, JAG1, ECHDC3, CACNA2D4, BLVRB, OPLAH, CREG1, VCAN, LONRF3, ZNF20, F2RL1, AFF2, GYPE, F5, CCNY, MTMR3, VNN2, CTSA, METTL9, DPYD, ALDH1A1, PROK2, NTSR1, ARHGAP24, ST6GALNAC3, SLC46A2, SCPEP1, VSTM1, TMEM71, SLC44A1, GK, TNFRSF9, MTARC1, MSRB1, CLEC4D, S100A9, ATOH8, PLXDC2, FXYD6, SHROOM1, HTRA1

Column: mmc1.xlsx-Human_tissue_spec_SIG-BD_ncMo
Caption: Supplementary material
Genes (93): FBLN1, GSTA4, TPPP3, SLC1A4, PNMA3, CLEC2B, ICAM4, FAM20A, NAALAD2, IL21R, PELI3, PRR5, DDB2, RTN2, ING2, PPP2R2B, ZMYND15, SFTPD, RAPH1, OGDH, DMPK, PALM, CCNE1, DNASE2, LPAR2, FOXC2, HEY1, TESMIN, CKB, ZNF350, CHST2, IL2RB, TESC, KREMEN2, SPAG1, CDCA8, ADAM10, HABP4, TMTC1, VMO1, XPNPEP2, RELT, RGL4, SVIL, EOMES, CBX7, BCAT1, PRF1, TBCD, CEACAM1, CIDEA, UBE2B, KNDC1, ITPKB, FGFBP2, SCGB3A1, FOXP1, ADH4, RAB37, LYPD2, OSBPL5, ITK, KIF5C, GNLY, CDH23, FAM110A, FIBCD1, GPR137B, SH2D1B, PTGDR2, ADORA2A, TAGLN, MECOM, CYTIP, OSGIN1, NEURL1, PTP4A3, INSIG1, GRAMD1A, SAMD3, CABP4, L1TD1, ISL2, NKTR, CSGALNACT2, DNAJB2, GZMA, KIAA1671, CLCF1, SYNC, LTA, SEMA4C, USP47

Column: mmc1.xlsx-Human_tissue_spec_SIG-BD_intMo
Caption: Supplementary material
Genes (12): SLC29A4, NR1H3, APOL6, RNF213, LIPA, RHPN2, GFRA2, ZNF230, RAB3IL1, SIGLEC11, ACOX2, C1QC
